Paper: PMC12789029 (part 1 of 2)
Gene lists read by software from the paper's tables and supplementary files (Rummagene). Names were converted to human gene symbols, whatever the organism studied; row order is not kept.

Column: 41375_2025_Article_2791.nxml-Table_2-gene_name
Genes (45): ACSM3, ALDH1A1, ANKRD28, ARMCX1, AVP, BEX1, BEX2, BST2, CD164, CD34, CFH, CLEC9A, CLU, CRHBP, DLK1, EGFL7, HOPX, HSD17B14, IDS, IL18, KIT, KRT18, KRT8, LDOC1, LMO2, MDK, MECOM, MLLT3, MMRN1, MSRB3, MYCT1, NPR3, NRIP1, PCDH9, PRDX1, PRKG2, PROM1, RBPMS, SOCS2, SPI1, SPINK2, SYPL1, TAL1, TSC22D1, UCHL1

Column: 41375_2025_2791_MOESM4_ESM.xlsx-Heatmap_1-name
Genes (545): ABCC3, ABHD5, ABLIM1, ACOT11, ACP2, ACRBP, ADM2, AFG2A, AGAP3, AHSP, ALDH4A1, ALDH7A1, ALG10B, ALOX12, ALPL, ANKRD12, ANPEP, ANXA1, ANXA2R, ANXA3, APOL6, ARHGAP21, ARHGAP6, ARHGEF26, ARID3B, ASB13, ASB2, ASB9, ASCL2, ASS1, ATP10A, ATP11A, ATP2C1, ATXN3, ATXN7L1, AXL, AZU1, BAMBI, BANK1, BCOR, BEX1, BEX3, BKGD, BLK, BLVRA, BPI, BRD10, BRMS1, BRSK1, BSPRY, C11orf71, C19orf33, C3orf80, CA6, CAAP1, CAMK1, CAPSL, CAV2, CCDC134, CCL2, CCL5, CCNG2, CCR2, CCSER2, CD101, CD109, CD19, CD226, CD300A, CD72, CD79A, CD84, CD86, CD93, CDA, CDK12, CDK9, CDKN2AIP, CEACAM4, CEACAM6, CEACAM8, CEMIP2, CENPC, CEP120, CEP63, CEP78, CES1, CFAP73, CFAP97D2, CFD, CHI3L2, CHST13, CHST8, CIART, CKAP4, CKB, CLCN4, CLEC11A, CLEC1B, CLEC7A, CLEC9A, CLU, CMTM5, CMTR2, CNKSR2, CNRIP1, COBLL1, COL17A1, COL6A2, COL6A3, COPB1, CORO2A, COXFA4L2, CPA3, CPVL, CREBRF, CSF1R, CSF3R, CSMD1, CSNK1G3, CTDSPL, CYP27A1, CYP2S1, CYTH3, CYTL1, DAB2, DAZL, DBF4B, DCUN1D2, DEFA1, DEFA1B, DEFA3, DEFA4, DENND2B, DESI2, DHRS12, DHX32, DHX36, DMTN, DNAAF10, DNAH11, DPPA4, DPYSL3, DTL, DTX1, DYNLT1, EBLN2, ECE1, ECT2, EGLN3, EIF2AK3, EIF4ENIF1, ELANE, ELP4, EMP1, ENDOD1, ENHO, ENTPD1, F2RL3, FASTKD3, FBXL3, FBXO44, FBXW7, FCN1, FGFBP2, FGL2, FHL1, FLT3, FNDC3B, FOLR2, FRA10AC1, FSCN1, FUCA2, FZD8, GABPA, GABRE, GALNT14, GATA1, GCOM1, GCSAM, GCSAML, GFOD1, GGACT, GJA4, GMCL1, GMDS, GMPR, GNAZ, GP1BA, GP9, GPC3, GRAP, GRAP2, GSDME, GSPT2, H3C6, HBB, HBD, HBG2, HCFC2, HEMGN, HERC2, HGD, HIVEP2, HIVEP3, HMGA2, HMX3, HP, HPF1, HPGDS, HPR, HPSE, HRH1, HSD11B1L, HTR1F, ICA1, ICAM5, IFFO1, IFI44L, IFITM3, IKZF2, IL10RA, IL17RC, IL2RA, IL7R, INO80B, IQCC, ISG20, ITGA2B, ITGB3, JAM3, JCHAIN, JRK, KCNE5, KCNK12, KCTD1, KDM4C, KHDRBS2, KIAA0232, KIT, KIZ, KLF1, KLRB1, KLRC2, KRABD4, LAMP5, LBH, LCK, LCN6, LEF1, LEFTY1, LGALS12, LGALS3, LGALSL, LIMS2, LIPE, LMOD3, LPAR1, LRFN1, LRRC27, LRRC40, LRRC42, LRRC7, LTBP1, LTBP4, LTV1, LYST, LYZ, MAL, MARCHF3, MARVELD1, MCTP1, MCU, MED19, MEF2A, MELTF, METTL8, MGLL, MGST1, MIMS2, MIPEP, MKI67, MMACHC, MNDA, MON1A, MOXD1, MPO, MS4A2, MS4A3, MSANTD3, MSRB3, MTMR6, MTSS1, MTURN, MX1, MYO10, NAA80, NACC2, NCKIPSD, NCOA1, NCOA5, NCOR2, NDFIP2, NEGR1, NFE2, NKD2, NKX2-3, NOD1, NOG, NPAT, NPDC1, NPTX2, NPW, NPY, NRGN, NRP1, NTN1, OPHN1, OSBPL3, OSBPL7, P2RY1, P2RY12, PAX5, PBK, PBX1, PBX3, PCBD2, PCED1B, PCMTD2, PCSK6, PDE4A, PDGFRB, PDK1, PECAM1, PER1, PFKP, PIEZO2, PIGN, PIK3CA, PIK3IP1, PILRA, PLAAT4, PLBD1, PLCB1, PLEKHA5, PLPPR3, PLXDC2, PMP22, POLM, POLR1E, PPBP, PPM1N, PPP1R16B, PPP1R8, PPP2R3B, PRKAR2B, PRL, PRNP, PROS1, PRR5L, PRTN3, PSAT1, PSIP1, PTAFR, PTGER3, PTGIR, PTGIS, PTPRJ, PXMP4, PYGM, QSER1, RAB12, RAB23, RAB31, RAB33B, RAB7B, RABGGTB, RAG1, RAG2, RASGRP3, RBFA, RBM17, RBM7, RCAN3, REC8, RETN, RFX5, RHAG, RIF1, RIMS3, RIN1, RIPK2, RNASE2, RNASE3, RNF208, RNF213, S100P, SALL2, SAMD4B, SCN3A, SDHAF3, SEC24B, SELP, SELPLG, SEMA3A, SEMA6A, SERPINB10, SERPINB8, SERPINE1, SHF, SIGLEC14, SIRPB1, SKIDA1, SLAIN1, SLC12A8, SLC22A17, SLC36A1, SLC45A3, SLC4A5, SLC5A3, SLC60A2, SLC8A1, SMAGP, SMARCD3, SMO, SMOC1, SNRNP48, SOCS1, SOCS2, SORL1, SORT1, SOX12, SPARC, SPIN2B, SPMIP11, SPX, SQLE, SQOR, SRC, SRGN, SRPK3, ST14, ST3GAL5, STARD10, STARD4, STC2, STIM2, STS, STX11, SUCNR1, SUPT20H, SYVN1, TAF1B, TAL1, TBCB, TCF12, TCL1A, TDP1, TEFM, TFEC, TGFBR2, TGS1, THBS1, TIGD5, TIMP2, TIMP3, TLR10, TLR4, TMEM119, TMEM176B, TMEM221, TMEM40, TMEM71, TNF, TNFAIP2, TNFRSF18, TNFRSF4, TNNC2, TOX, TP53I11, TPSAB1, TPSB2, TPSD1, TRAPPC9, TREML1, TRIB1, TRIM58, TRMT2B, TRNT1, TRPC6, TRPM4, TRPS1, TSPAN9, TTC9C, TTF2, TTLL1, TTLL9, TUBB1, TUNAR, UAP1L1, UBXN2B, UBXN8, UGDH, UPB1, UPK3A, URB1, URB2, USP25, USP3, VAT1L, VAV2, VMAC, VPREB1, VPREB3, VPS37A, ZBTB9, ZC3H6, ZC3H7A, ZCCHC7, ZCCHC9, ZCWPW1, ZEB1, ZFYVE16, ZGLP1, ZHX3, ZMYM5, ZNF10, ZNF138, ZNF16, ZNF254, ZNF260, ZNF296, ZNF443, ZNF45, ZNF467, ZNF516, ZNF548, ZNF606, ZNF654, ZNF684, ZNF736, ZNF791, ZNF91, ZSWIM6, ZXDC

Column: 41375_2025_2791_MOESM5_ESM.xlsx-Heatmap_2-name
Genes (882): AAMDC, AAR2, AARS1, ABHD15, ABHD4, ABHD5, ABRAXAS1, ACAA1, ACAT2, ACO2, ACOT7, ACP2, ACSS1, ACTB, ACTG1, ACTN1, ADAR, ADCY6, ADISSP, ADPGK, ADRB2, AFF3, AGAP3, AGBL5, AGO1, AIG1, AKR1B1, ALDH3B1, ALDH4A1, ALKBH2, ALKBH5, AMPD2, ANAPC16, ANPEP, APIP, APMAP, APOL6, APPL1, ARAP1, AREL1, ARFGAP2, ARFGAP3, ARGLU1, ARHGAP18, ARHGAP21, ARHGEF3, ARL8B, ARLN, ARNT, ARRB1, ARRDC1, ARSD, ASAH1, ASB2, ASS1, ATF4, ATF5, ATOX1, ATP13A3, ATP2A3, ATP2B4, ATP2C1, ATP5MC1, ATP5MC3, ATP5PB, ATP5PO, ATP6V0D1, ATP6V0E1, ATP6V0E2, ATP6V1A, ATP6V1D, AXL, AZU1, B2M, BAALC, BCAT1, BCOR, BEX3, BMF, BRI3, BTF3, BTG1, BUD31, C10orf95, C11orf71, C12orf75, C19orf38, C6orf89, CABLES1, CALM3, CALR, CAMK1, CAPN1, CARD8, CARHSP1, CBS, CBX6, CCDC22, CCDC28B, CCDC88B, CCL2, CCL5, CCNB1IP1, CCNG2, CCNI, CCR7, CCRL2, CCSER2, CD101, CD109, CD14, CD44, CD47, CD48, CD52, CD63, CD68, CD72, CD79A, CD86, CD9, CD93, CDC42EP3, CDCA3, CDK4, CDK9, CEACAM21, CEACAM4, CEBPA, CEBPE, CEBPG, CENPX, CEP78, CERK, CFD, CHAC1, CHCHD2, CHLSN, CHST12, CLEC11A, CLEC2D, CLEC7A, CLIP1, CLSPN, CLU, CMTR2, CNN2, CNST, COG4, COMT, COPB1, CORO1A, COTL1, COXFA4L2, CRYZ, CRYZL1, CSF1R, CSF2RA, CSKMT, CSNK1E, CST3, CST7, CTNNBIP1, CTNNBL1, CTR9, CTSA, CTSD, CTSH, CYFIP2, CYP2S1, CYREN, CYRIA, CYTIP, CYTL1, DAB2, DAD1, DCUN1D2, DDA1, DDIT3, DDIT4, DDX39A, DDX5, DHCR24, DHCR7, DHX15, DIAPH1, DMTN, DNAAF3, DNAJC1, DNAJC3, DNM2, DNMT3A, DNPH1, DONSON, DPH5, DPP7, DPYSL3, DTL, DTX1, DUT, DYM, EBP, EEF1A1, EEF1D, EEF2, EGLN3, EIF1, EIF2S2, EIF2S3, EIF3D, EIF3E, EIF3H, EIF5A, EIF5AL1, EMC3, EMD, EMID1, ENHO, ENTPD7, ERCC2, ERF, ERG28, ERP29, EVA1B, EXOC2, EXOSC6, EXOSC9, F11R, F2R, F2RL3, FADS2, FAM110A, FAM234A, FAM53B, FASN, FBLN1, FBXW2, FCER1G, FCN1, FDFT1, FDPS, FGL2, FHL1, FLNA, FLT3, FNIP1, FOXN3, FOXP1, FPGS, FTL, FUCA2, FXR1, FXYD5, G3BP1, GANAB, GARS1, GATA1, GDE1, GFI1B, GFM1, GFOD1, GFPT1, GGACT, GLT1D1, GLUL, GM2A, GMNN, GNB4, GNG2, GNPTG, GOT2, GP9, GPT2, GRAP2, GRK2, GRN, GSDME, GSN, GSTO1, GSTP1, GTF2F1, GTF3C4, GUCY1A1, GUSB, GYPC, H1-0, H2AJ, H2AZ2, H3-3B, HAX1, HBB, HCK, HDGF, HERPUD1, HEXB, HK1, HLA-DPA1, HLA-DPB1, HLX, HMGA2, HMGN5, HMX3, HNRNPA2B1, HNRNPC, HNRNPUL2, HOXA10, HOXA9, HPF1, HSD17B12, HSP90AA1, IARS1, ICA1, ICAM3, IDH2, IFFO1, IFITM3, IGF2R, IGFBP2, IL13RA1, IL7R, ILK, ILRUN, IMPDH1, INKA1, INO80B, INSIG1, INTS11, IQSEC1, IRF2BP2, ISCA1, ISG20, ISOC2, ITGA2B, ITGA4, ITGB3, ITM2A, ITPK1, JCHAIN, JDP2, JUND, KAT6A, KCNK12, KHSRP, KIF5B, KLHDC3, KLHDC8B, KLHL5, KLRB1, KLRC2, KRCC1, LAIR1, LAMP5, LAMTOR2, LAPTM4B, LAT2, LETMD1, LGALS12, LGALS3, LIMS1, LIMS4, LMO2, LPAR1, LPAR2, LPCAT2, LRRC32, LRRC40, LRRC41, LRRC8B, LSM7, LSS, LTB, LTBP1, LY6E, LY86, LYL1, LYZ, M6PR, MACROH2A1, MAFG, MAGED2, MAGT1, MAN2A1, MAP2K2, MAP2K4, MAPKAPK3, MARF1, MAST4, MBD3, MCL1, MCM7, MCTP1, MED19, MED31, MEF2A, MGLL, MGST2, MIA2, MICAL1, MICALL1, MICU1, MILR1, MKI67, MKNK2, MLC1, MLEC, MMAB, MMP25, MNDA, MOB3A, MOB3C, MOV10, MPDU1, MPEG1, MPO, MPP1, MPST, MPZL1, MRPL19, MRPL2, MRPL27, MRPL33, MRPL55, MRPS6, MS4A3, MS4A6A, MSANTD3, MT-ND3, MTCH2, MTG1, MTHFD2, MTHFD2L, MTPN, MTURN, MVK, MX1, MXD1, MXRA7, MYBL2, MYL11, MYL6, MYO18A, NAA38, NAA80, NACA, NACA2, NACC2, NAGLU, NARF, NASP, NCF1, NCF4, NCOR2, NDFIP2, NDUFA10, NDUFB10, NDUFB8, NECAP2, NEK6, NELFA, NET1, NFATC1, NFE2, NFE2L1, NKD2, NKX2-3, NME4, NOP53, NOXA1, NPC2, NPDC1, NR3C1, NRBP1, NRGN, NRIP1, NT5C3A, NTN1, NUDT1, NUDT8, NUMA1, NUP210, NUS1, OAF, OAZ1, OLA1, OSTF1, P2RX4, P2RY1, P2RY8, PAG1, PAQR7, PARVB, PATZ1, PBX3, PCBD2, PCBP2, PCED1B, PCK2, PCMTD2, PDIA3, PDK1, PDLIM1, PDLIM5, PECAM1, PEX16, PFN1, PHB2, PHF19, PHF7, PHGDH, PHLDA3, PIGN, PIK3CB, PKM, PLBD2, PLEK, PLEKHF2, PLEKHO1, PLP2, PLPPR3, PLS1, PLXND1, PMVK, PNKD, PNP, POLL, POLR3GL, POR, PPBP, PPDPF, PPIB, PPP1R14A, PPP1R14B, PPP1R15A, PPP1R16B, PPP2R5B, PPP2R5C, PPT1, PRELID2, PRELID3B, PRKAR2B, PRKD2, PRKX, PRL, PRMT7, PRNP, PRPF38A, PRSS57, PRTN3, PSAT1, PSIP1, PSMB1, PSMD12, PSMD6, PTBP1, PTCRA, PTGFRN, PTGIR, PTGIS, PTGS1, PTPN7, PXMP4, PYCR2, PYGL, QARS1, QSER1, R3HDM4, RAB27A, RAB27B, RAB2A, RABGGTB, RACK1, RAD51D, RAP1B, RARS1, RASGRP2, RBFA, RBM17, RBM3, RDH11, REEP5, RETN, RGL2, RGS10, RGS18, RHOC, RHOQ, RIF1, RIN1, RIPK2, RITA1, RNASE2, RNASE3, RNF122, RNF187, RNF208, RNF41, RNMT, RNPEPL1, RPL10A, RPL11, RPL12, RPL13, RPL13A, RPL15, RPL18, RPL19, RPL22, RPL22L1, RPL24, RPL26, RPL27, RPL3, RPL30, RPL31, RPL32, RPL34, RPL35A, RPL36, RPL36A, RPL39, RPL4, RPL9, RPLP0, RPLP1, RPLP2, RPRD1A, RPS11, RPS12, RPS13, RPS14, RPS15A, RPS16, RPS18, RPS19, RPS20, RPS23, RPS27, RPS28, RPS3A, RPS4X, RPS5, RPS7, RPS8, RSL1D1, RSL24D1, RSU1, RUFY3, RUNX2, S100A12, S100A6, S100A9, S100P, SAMD4B, SAMHD1, SARS1, SCAP, SCD, SCRG1, SDE2, SDF2L1, SEC22C, SELENOT, SELENOW, SEPTIN7, SERBP1, SERPINB1, SERPINB6, SERPINE2, SGF29, SGSM3, SHFL, SHMT2, SIRPA, SIVA1, SLC12A8, SLC1A5, SLC25A10, SLC2A14, SLC2A3, SLC35A1, SLC37A2, SLC37A4, SLC38A5, SLC39A11, SLC39A3, SLC39A9, SLC44A1, SLC46A3, SLC5A3, SLC5A6, SLC75A1, SMAD1, SMARCD1, SMIM1, SMIM14, SNAI3, SNRK, SNRNP25, SNRNP48, SNRPC, SNX19, SNX20, SNX6, SOCS1, SOCS2, SORD, SORL1, SOX12, SOX4, SP110, SPACA9, SPCS1, SPINT2, SPMIP11, SPRY2, SRC, SRGAP2, SRGN, SRI, SRPK3, SRSF7, SRSF8, SSH2, SSR2, SSTR2, ST14, STARD10, STARD8, STAT3, STAT5A, STC2, STK38L, STMP1, STOM, STRADA, STXBP2, SUSD3, SV2A, SYF2, SYMPK, SYTL4, TAF1D, TAGLN2, TALDO1, TAPBP, TARS1, TAX1BP1, TBC1D10C, TBC1D17, TBCB, TBK1, TCEA1, TCEAL8, TCEAL9, TCF3, TCL1A, TENT5A, TESC, TFDP2, TFR2, TGFB1, TGFBI, THAP11, THBS1, TICAM1, TIGD5, TIMM13, TIMP1, TIMP2, TK1, TKT, TLE3, TLE5, TLN1, TLR4, TMBIM1, TMED8, TMEM106C, TMEM119, TMEM140, TMEM164, TMEM176B, TMEM183A, TMEM208, TMEM33, TMEM63A, TMEM69, TMSB4X, TMX4, TNF, TNFRSF18, TNFRSF1A, TNFSF13B, TOMM20, TOMM7, TOP2A, TP53, TP53BP1, TPM4, TPP1, TPT1, TRABD, TRAF4, TRIB3, TRIM13, TRPM4, TSPAN33, TSPAN4, TST, TTC7B, TTLL1, TTLL9, TTYH3, TUBA1B, TUBA1C, TUBA4A, TUBB4B, TUBGCP4, TXN, TXNDC11, TXNIP, UBA52, UBALD2, UBC, UBE2D2, UBL5, UBLCP1, UBTF, UBXN2B, UGDH, UNC13D, UNC45A, UNC93B1, UPK3A, UQCC2, UQCR10, UQCRQ, URB2, UROD, USP25, USP3, VAMP8, VAT1, VAV2, VCP, VKORC1, VMAC, VPS26B, VPS37A, VPS51, VSIR, VTI1B, WARS1, WBP11, WBP2, WDR18, XYLT2, YARS1, YIPF1, YIPF4, YWHAH, YWHAQ, ZBTB44, ZBTB9, ZCCHC9, ZDHHC12, ZER1, ZFAND1, ZFAND3, ZFP36L1, ZFPM1, ZGLP1, ZNF138, ZNF264, ZNF277, ZNF354A, ZNF516, ZNF654, ZNF677, ZPR1, ZSWIM6, ZXDC

Column: 41375_2025_2791_MOESM6_ESM.xlsx-Leukemia_related_genes_Heatmap3-name
Genes (34): BCL2, BLK, CD19, CD22, CD24, CD33, CD44, CD70, CD72, CD79A, CD79B, CD96, CDK6, EBF1, ERG, FLT3, FOXO3, GATA1, GATA2, HOXA10, HOXA7, HOXA9, IKZF2, IL7R, LAMP5, MPO, PAX5, PBX3, RUNX1, RUNX2, SOCS2, SOX4, TCL1A, TP53

Column: 41375_2025_2791_MOESM7_ESM.xlsx-d30_t_4_11_vs_d70_CD19-t_4_11-name
Genes (1377): AACS, AARS1, ABCB8, ABCF2, ABCF3, ABHD8, ACACA, ACAT2, ACOT7, ACP1, ACSBG1, ACSM3, ACTN4, ACYP2, ADAM17, ADARB1, ADGRA2, ADH5, ADI1, ADO, ADRB2, AFF4, AFG3L2, AFMID, AGAP3, AGFG1, AIF1, AK2, AKAP1, AKAP10, AKR1A1, AKT2, AKT3, ALCAM, ALDH2, ALDH3B1, ALDH6A1, ALG1, ALG12, AMD1, ANAPC13, ANKFY1, ANKRD10, ANKRD17, ANKRD54, ANKRD9, ANKS3, ANPEP, ANXA2, ANXA6, AP3S2, APBB1IP, APEX2, APLP2, APMAP, APOBEC3G, APOL6, ARAP1, ARFGAP1, ARHGAP17, ARHGAP4, ARHGDIB, ARHGEF10L, ARHGEF3, ARHGEF40, ARL11, ARMC5, ARMH1, ARPC2, ARPC5L, ARRB2, ARSA, ARSD, ASB6, ASB7, ASCC1, ASCC2, ASGR2, ASPSCR1, ASS1, ATAD2B, ATF4, ATF5, ATG16L2, ATM, ATMIN, ATOSB, ATP1A1, ATP2B1, ATP2B4, ATP5MC1, ATP5MC3, ATP6V1D, ATP6V1F, AXL, AZU1, B3GALT6, B3GNT7, B3GNT8, BAG6, BAHCC1, BASP1, BATF3, BAZ1B, BBC3, BCAS3, BCLAF1, BEND5, BEST1, BICD2, BLM, BLOC1S1, BLOC1S4, BLVRB, BMF, BOD1L1, BORCS7, BRD8, BRI3, BRWD1, BRWD3, BTAF1, BTBD2, BTBD9, BUD31, C11orf21, C12orf57, C17orf75, C19orf38, C1orf21, C2orf68, C3AR1, C8orf82, CACNA2D4, CALM3, CALR, CAMK1, CAMK2G, CAMLG, CAMTA2, CAPN1, CAPN15, CAPN2, CAPRIN1, CARD11, CARD19, CARM1, CARS1, CASP2, CBS, CBX4, CBX6, CCAR1, CCDC102A, CCDC107, CCDC12, CCDC43, CCDC59, CCDC86, CCDC88A, CCNB1IP1, CCNF, CCNJ, CCNQ, CCNY, CCR2, CCR7, CCS, CD101, CD14, CD151, CD2BP2, CD320, CD52, CD59, CD63, CD68, CD79A, CD81, CD82, CD93, CD96, CDC25A, CDC25B, CDH23, CDK12, CDK4, CDK5RAP1, CDKN1C, CDS2, CEBPD, CEBPG, CEBPZ, CENPL, CENPM, CENPV, CENPX, CEP112, CEP250, CEP350, CEP44, CEP78, CFD, CFLAR, CHAC1, CHCHD2, CHD3, CHFR, CHKA, CHLSN, CHMP2A, CHMP5, CHST14, CIBAR1, CIRBP, CISD3, CITED4, CIZ1, CKS1B, CLASP1, CLDN12, CLEC11A, CLEC2B, CLSPN, CLSTN1, CLTA, CNDP2, CNNM3, CNTROB, COA5, COA7, COCH, COPA, COPRS, COPS6, COPS7B, CORO1A, CORO1B, COTL1, COX17, COX7A2L, CPD, CPEB4, CPM, CPNE2, CPT1A, CRTAP, CSF1R, CSF2RA, CSNK1A1, CSNK2A1, CSNK2A2, CSPG4, CST3, CSTF2T, CTCF, CTDNEP1, CTDSP1, CTNNBL1, CTNND1, CTSA, CTSB, CTSD, CTSO, CTSW, CTSZ, CWC25, CX3CR1, CXCL8, CYBB, CYFIP1, CYTH1, CYTH4, DBI, DBN1, DCAF11, DCAF5, DCAF6, DCAF7, DCPH1, DCUN1D2, DDB1, DDIT3, DDX10, DDX19B, DDX21, DDX23, DDX27, DDX41, DDX49, DENND1A, DENND4A, DENND6B, DENR, DGKZ, DHCR7, DHODH, DHRS4, DHX30, DHX34, DIAPH1, DLAT, DLD, DLG1, DLGAP4, DLGAP5, DMTN, DNAAF5, DNAJA2, DNAJB11, DNAJB12, DNAJC1, DNAJC8, DNASE2, DNMT1, DNPEP, DOHH, DONSON, DPH5, DPM2, DPM3, DPP7, DPP9, DPY19L1, DPY19L3, DPYSL3, DRC9, DTNA, DTX4, DUS1L, DUSP10, DUSP3, DUSP5, DUT, DYNC1I2, DYNC1LI2, DYNC2I2, DYRK2, EAF2, EBP, EBPL, ECSIT, EDEM2, EDF1, EEF1AKMT2, EEF1D, EFTUD2, EHBP1L1, EID1, EIF1, EIF1AX, EIF3D, EIF3G, EIF3M, EIF4A2, EIF4E2, EIF4G1, EIF5A, EIF6, ELAVL1, ELOF1, EMC10, EMG1, EMID1, EMILIN1, EMILIN2, EML2, ENGASE, ENTPD7, ENY2, ERCC1, ERLIN1, ERMP1, ESYT2, ETV6, EXOSC10, EXOSC4, F8A2, FADS1, FADS2, FAM117B, FAM234A, FAM50A, FAM89B, FANCD2, FANCE, FANCI, FANCL, FARSA, FASN, FBRS, FBXO41, FBXO6, FCER1G, FCGR2B, FCN1, FDFT1, FDPS, FEZ1, FKTN, FLNA, FLT3, FNDC3B, FOSL2, FOXM1, FOXRED2, FRY, FSCN1, FTH1, FTL, FTSJ1, FUCA1, FUCA2, FUNDC1, FUNDC2, FUS, FUT4, FUT7, FXR1, G0S2, GABPB2, GALNT7, GANAB, GAPT, GAREM2, GARS1, GATB, GATC, GATD1, GCDH, GCNT1, GDAP2, GGA1, GGACT, GIGYF2, GLA, GLB1, GLOD4, GLRX5, GLT1D1, GM2A, GMDS, GMFG, GMPPA, GNA12, GNA13, GNA15, GNGT2, GNPNAT1, GON4L, GON7, GPALPP1, GPR18, GPX7, GRAMD1A, GRINA, GRIP1, GRK2, GRK3, GRN, GSE1, GSN, GSTM2, GSTM3, GSTM4, GSTO1, GSTP1, GSTZ1, GTF2H1, GTF2H5, GTF3C3, GTPBP2, GYS1, H1-0, H2AC18, H2AC19, H2AJ, H2AZ2, H3-3B, HACD1, HAGHL, HAUS2, HAX1, HCFC1R1, HCK, HCST, HDDC3, HDGF, HEATR5B, HECTD1, HENMT1, HERPUD1, HEXB, HEXD, HIF1AN, HIRA, HLA-A, HLA-DMB, HMG20B, HMGB1, HMGCR, HMGXB4, HMMR, HNRNPA0, HNRNPA2B1, HNRNPAB, HNRNPC, HNRNPH3, HNRNPK, HNRNPLL, HNRNPU, HNRNPUL2, HOMER3, HS6ST1, HSBP1, HSD11B1L, HSF2, HSP90B1, HSPD1, HSPE1, HTRA2, HTRA3, IARS1, ICAM3, ICAM4, IER2, IER5, IFITM2, IFRD1, IFT122, IFT43, IGFBP2, IGFBP7, IGHMBP2, IL21R, IL3RA, IL6R, ILF3, IMMP2L, IMPDH1, ING4, ING5, INO80C, INPP5A, INSIG1, IPO13, IRAK3, IREB2, IRF1, ITGAL, ITPR2, IVD, JAML, JARID2, JKAMP, JSRP1, KARS1, KAT2A, KAT5, KCMF1, KCNQ5, KCTD17, KEAP1, KHNYN, KHSRP, KIAA0586, KIAA1586, KIAA1614, KIF11, KIFAP3, KLHDC10, KLHL22, KLHL24, KLHL7, KMT2A, KPNA3, KPNA4, KPNA5, KRCC1, LAMC1, LAMP1, LAMP5, LANCL1, LAPTM4A, LAS1L, LASP1, LATS1, LCP2, LDAF1, LDLRAD3, LEMD3, LFNG, LGALS12, LGALS3, LIAS, LIG1, LILRB4, LIMS1, LMAN2, LMNB1, LNPEP, LOC102724594, LRRC40, LRRC75A, LRRC8A, LRRC8C, LRRFIP2, LSM3, LSP1, LSS, LTB, LTBP3, LTBR, LYPLAL1, LYSET, LYST, LYZ, MAFB, MAGEF1, MAN2A2, MANBA, MANBAL, MANF, MAP1A, MAP2K2, MAP2K3, MAPKAPK2, MAPKAPK3, MAPKAPK5, MAPRE1, MARK4, MAST4, MAZ, MBD1, MBD3, MBD6, MBNL1, MBOAT1, MCM3, MCM5, MCM7, MCOLN2, MCRIP2, MCRS1, MED15, MED22, MED27, MED9, MEI1, MESD, METTL1, METTL15, METTL26, METTL2A, MFGE8, MFSD12, MGLL, MIA2, MIA3, MIER1, MIIP, MITF, MKNK1, MLC1, MLH1, MLKL, MLST8, MMAB, MMP14, MMP2, MNDA, MOB3C, MOV10, MPDU1, MPEG1, MPND, MPO, MPST, MRC2, MRI1, MRPL24, MRPL27, MRPS11, MRPS15, MRPS2, MRPS28, MRPS34, MRPS6, MRRF, MRTFA, MS4A3, MSI2, MSN, MSRB1, MT-ND2, MT-ND4, MTHFD1, MTMR11, MTMR14, MTMR3, MTMR9, MTURN, MXI1, MYB, MYBL2, MYBPH, MYEF2, MYH9, MYL5, MYL6, MYO18A, MYO1E, MZT2A, N4BP1, NAA38, NAGA, NAGLU, NAGPA, NAIP, NAPRT, NASP, NAT10, NAT9, NCAPG2, NCAPH, NCF1, NCF4, NCOA2, NCOR1, NCOR2, NCSTN, NDFIP2, NDUFA2, NDUFA5, NDUFB10, NDUFB8, NDUFV2, NELFB, NFIC, NFKB1, NHP2, NIBAN1, NID1, NINJ1, NINJ2, NIP7, NKX2-3, NLE1, NLRP1, NLRP12, NME1, NMRAL1, NOLC1, NOP14, NOP56, NOP9, NPC2, NPEPPS, NPLOC4, NPRL2, NQO2, NRBP1, NRGN, NSD2, NSDHL, NSFL1C, NSMF, NT5DC2, NTAN1, NTN1, NUCKS1, NUDC, NUDT2, NUDT3, NUMA1, NUP210, NUP43, NUP85, NUP98, NXPE3, OAF, ODF2, OGFOD3, OGFRL1, OGG1, OPA3, OPN3, OPTN, ORAI2, ORAI3, OSGEP, OTULINL, P2RX1, P2RX7, P2RY8, PA2G4, PAAF1, PABIR1, PABPC1, PADI2, PAGR1, PAICS, PANK1, PANK2, PARP1, PARP11, PARP8, PBX3, PCED1B, PCGF5, PCGF6, PCTP, PDCD2, PDCD2L, PDCL3, PDE4DIP, PDLIM1, PDPR, PECAM1, PEMT, PES1, PET100, PEX16, PFDN1, PFDN4, PFKL, PGAM1, PGAM4, PGAM5, PHACTR2, PHB2, PHETA1, PHF10, PHF12, PHKG1, PHLDA3, PIGG, PIK3CD, PIK3R3, PIM1, PINK1, PITPNA, PKM, PKP4, PLA2G7, PLAAT3, PLAU, PLBD1, PLBD2, PLCB2, PLEKHA2, PLEKHA3, PLEKHF2, PLEKHM1, PLOD1, PLOD3, PLPPR3, PLXDC2, PLXNB1, PML, PMM2, PNKD, PNP, POFUT4, POLR1F, POLR2A, POLR2J, POLR2K, POLR2L, POLR3A, POM121C, POP4, PPID, PPIF, PPM1F, PPM1N, PPOX, PPP1R21, PPP2R5C, PPP2R5E, PPP3R1, PRDX1, PRDX2, PRKAA1, PRKACA, PRKAR1A, PRKD2, PRKDC, PRMT1, PRMT2, PRMT7, PROSER2, PRPF6, PRPS1, PRPS2, PRPSAP1, PRRC2C, PRSS57, PRTN3, PSMC4, PSMD1, PSMD8, PSME1, PTAFR, PTBP1, PTBP3, PTCD1, PTDSS2, PTK2, PTK2B, PTPN1, PTPN18, PTPN6, PTPRS, PUM2, PURA, PXMP2, PYGL, PYGO2, QSOX1, R3HCC1, RAB11B, RAB13, RAB1B, RAB27A, RAB29, RAB40C, RACK1, RAI1, RALB, RAMACL, RAPGEF1, RASA4B, RASGRP2, RASSF2, RBBP6, RBM10, RBM19, RBM22, RBM38, RC3H1, RCC1, RCC2, RCE1, RCOR2, REEP4, RELA, REPIN1, REPS1, RERE, RETN, RFK, RFLNB, RFX2, RFXANK, RGL1, RGL2, RHOF, RIN3, RIOK1, RIPK2, RITA1, RMND1, RNASE2, RNASE3, RNASEH2C, RNF121, RNF139, RNF168, RNF187, RNF41, RNF8, RNH1, ROGDI, RPL12, RPL13A, RPL15, RPL18, RPL26, RPL27A, RPL29, RPL35, RPL36, RPL37A, RPL39L, RPL6, RPL7A, RPLP2, RPRD2, RPS12, RPS13, RPS14, RPS18, RPS19, RPS19BP1, RPS2, RPS27, RPS27A, RPS3A, RPS7, RPS8, RRM2, RRP12, RRP1B, RRS1, RSBN1L, RSF1, RSU1, RTL6, RTL8C, RTN3, RTRAF, RUMY1, RUNX2, RUVBL2, S100A6, S100A8, S100P, S1PR4, SAFB2, SARS1, SC5D, SCAP, SCD, SCO2, SCPEP1, SDAD1, SDE2, SDF4, SEC13, SEL1L3, SELENON, SELENOO, SELENOW, SEMA4A, SERBP1, SERF2, SERPINB1, SERPINB6, SERPINE2, SERPINF1, SERPING1, SETD3, SETDB2, SF3A1, SF3A3, SF3B2, SF3B3, SFMBT2, SGO2, SH2D3C, SH3BGRL3, SHCBP1, SHFL, SHISA5, SHMT2, SIAH1, SIK2, SIRPB1, SKI, SLC12A3, SLC12A8, SLC16A3, SLC17A5, SLC1A5, SLC20A1, SLC25A1, SLC25A10, SLC25A14, SLC25A6, SLC27A1, SLC27A4, SLC35A3, SLC35F2, SLC38A1, SLC38A10, SLC38A12, SLC39A9, SLC43A2, SLC43A3, SLC44A2, SLC46A3, SLC4A2, SLC61A1, SLC7A1, SLC7A11, SLC7A5, SLC7A7, SLK, SLTM, SLX4IP, SMAD3, SMARCC2, SMC4, SMIM15, SMIM19, SMIM24, SMIM29, SMPD3, SMTN, SMYD3, SND1, SNRNP70, SNRPF, SNTB1, SNX12, SNX17, SNX2, SOCS2, SP2, SPC24, SPCS3, SPECC1, SPG21, SPN, SPNS3, SPOCK2, SPON2, SPRING1, SQSTM1, SREBF2, SRSF5, SRSF7, SRSF9, SSR2, SSR4, SSTR2, SSU72, ST6GAL1, ST7, ST8SIA6, STAB1, STAC3, STAP1, STARD8, STAT5A, STC2, STIL, STIM1, STK17B, STMN1, STMP1, STPG1, STRADA, STUB1, STX3, STX5, STX6, SULT1B1, SUMO1, SUN1, SUV39H1, SV2A, SWAP70, SYMPK, SYTL1, SZT2, TAF11, TAF12, TAF13, TAF8, TALDO1, TANGO2, TATDN2, TBC1D10C, TBC1D14, TBC1D16, TBC1D22A, TBC1D5, TBC1D7, TBC1D9B, TBCC, TCEA1, TCEANC2, TCF4, TCOF1, TELO2, TENT5A, TESC, TFEC, TFRC, THOC5, THRAP3, TIMCC, TIMM13, TIMM44, TIMM8B, TIMP2, TIPRL, TK1, TKT, TLK2, TLR6, TM2D1, TM9SF3, TMCO1, TMED5, TMED9, TMEM11, TMEM119, TMEM138, TMEM164, TMEM170B, TMEM184C, TMEM192, TMEM208, TMEM41B, TMEM63A, TMEM97, TMSB10, TMX4, TNF, TNFRSF1B, TNFRSF4, TOR1A, TOR3A, TOR4A, TPD52L2, TPP1, TRAF2, TRAK1, TRAP1, TRAPPC13, TRAPPC2B, TRAPPC4, TRAPPC6B, TRIB3, TRIM22, TRIM28, TRIM44, TRMT10C, TRMT44, TRMT61A, TRPM4, TRPT1, TRUB2, TSC22D1, TSG101, TSPAN14, TSPO, TSR1, TTK, TTLL4, TTYH3, TUBA1A, TUBA1C, TUBB4B, TXLNA, TXNIP, TXNL1, TYROBP, TYW2, TYW5, U2AF1, U2AF2, U2SURP, UBAC1, UBALD1, UBALD2, UBAP1, UBASH3B, UBE2A, UBE2D4, UBE2G1, UBE2G2, UBE2M, UBE2V2, UBE4A, UBL3, UBN1, UBP1, UBQLN4, UBXN8, UCHL3, UFM1, ULK1, ULK3, UMPS, UNC13D, UPF2, UQCC2, UQCRC1, URB2, USO1, USP1, USP11, USP32, USP48, USP7, UXS1, VAMP2, VAMP5, VAMP8, VARS1, VAT1, VCAN, VCP, VMA22, VPS26A, VPS28, VPS35, VPS36, VPS37A, VPS4A, VPS51, VPS53, VRK2, VWA5A, WARS1, WBP11, WDFY1, WDR4, WRAP53, WWOX, WWP2, XKR8, XPO4, XPOT, YARS1, YIPF4, YJEFN3, YWHAB, YWHAQ, ZBED4, ZBTB22, ZBTB7A, ZC3H10, ZC3H14, ZC3H3, ZC3HC1, ZEB2, ZER1, ZFAND1, ZFAND3, ZFAT, ZFHX3, ZFP36L1, ZFP36L2, ZFP91, ZFPM1, ZFYVE21, ZMYM2, ZNF142, ZNF160, ZNF181, ZNF207, ZNF224, ZNF274, ZNF276, ZNF277, ZNF385A, ZNF408, ZNF420, ZNF428, ZNF45, ZNF480, ZNF526, ZNF570, ZNF576, ZNF581, ZNF589, ZNF609, ZNF677, ZNF736, ZNF74, ZNF770, ZNF771, ZNF800, ZNF821, ZNHIT2, ZNRF1, ZSCAN18, ZSCAN2, ZSWIM3, ZW10, ZYX, ZZEF1
